Gene lists read by software from the paper's tables and supplementary files (Rummagene). Names were converted to human gene symbols, whatever the organism studied; row order is not kept.

Genes (7): CASP14, CSTA, KRT1, KRTDAP, PPL, SBSN, TGM1
Column: pone.0360612.s007.pdf-2-Gene

Genes (5): AKR1C3, CHGA, ENO2, HSD17B6, UGT2B28
Column: pone.0360612.s007.pdf-4-Unnamed_0

Genes (9): CYP4X1, FAM3B, PGR, PTHLH, SERPINH1, SLC2A1, SPAG17, TMPRSS2, TYRP1
Column: pone.0360612.s008.pdf-0-Atypical_subtype_genes

Genes (6): CASP14, KRTDAP, PPL, SBSN, SPRR2G, TGM1
Column: pone.0360612.s008.pdf-1-Basal_subtype_genes

Genes (9): AKR1C1, AKR1C2, AKR1C3, CHGA, CXCL10, ENO2, EPCAM, HSD17B6, UGT2B28
Column: pone.0360612.s008.pdf-3-Classicalsubtype_genes

Genes (5): COL4A1, COL6A1, COL6A2, COL6A3, FN1
Column: pone.0360612.s008.pdf-5-COL5A1

Paper: PMC13734489
